Source: Rummagene, which extracts columns of genes from supplementary tables. Genes are given as human symbols even where the study used another organism, and not in the table's order.

Genes (10): FASN AR CD163 PTEN CD4 EPRS1 IGF1R CD8A VDR INSR
Column: v1.xml-Table_1-Protein

Paper: PMC8887925
